Paper: PMC10575775 (part 3 of 3)
Gene lists read by software from the paper's tables and supplementary files (Rummagene). Names were converted to human gene symbols, whatever the organism studied; row order is not kept.

Column: 41380_2023_1959_MOESM26_ESM.xlsx-human_cell_id-Oligodendrocyte_Top500_TM
Caption: Supplementary Table 12
Genes (437): ELAVL3 RAB2B ATL1 SLC25A23 FBXO32 ZNF584 AIF1L PTK2 FAM168A SEC14L5 DDIT4 TEX2 OSBPL1A ENDOD1 STK39 GAB1 PRTG UGT8 EVI2A KRT28 PGBD5 ANKRD46 SYNPR BRSK2 WRAP53 PLEKHA1 NFASC SHROOM1 GPT B3GAT1 PAQR4 SYT11 PSAT1 SLC35A2 STAMBP ADSS1 PGP TMOD1 FAABTP EXOC6B SH3TC2 FKTN RHOU DNM3 KCTD3 ANKIB1 MAST3 ZNF610 NKAIN2 GABRR2 MAPK8IP3 TULP4 IGSF11 POU3F1 EXD2 GRHPR UBE2E2 ZNF419 RHOB MCOLN1 DYNC1LI2 AP2A1 ADAMTSL4 FSD1 LLGL1 CEND1 BCL2L1 ZNF549 DEFA1 EML1 KIAA0408 APBB1 ANKS1B GLUL NACC2 GDE1 POU3F3 CDC42EP1 ZDHHC14 PDZD7 KATNAL1 GOLGA7 OSBP2 ARL8A KCNA6 NPC1 DUSP15 ERBB3 SPECC1 ANK3 ELOVL7 FA2H RASSF2 PIGA JAKMIP3 CREB5 TRIM59 LRP1B DEFA3 CPOX VAMP2 MBP AKTIP PRRG1 FAH CHN2 RAB31 TRIM36 PHACTR1 LRRC1 TMEM169 TMEM14A SLC24A2 ZCCHC24 FOXB2 AMPH LPAR1 PAFAH1B2 GLRB TMEFF1 ZNF304 GPR155 KIF1A ZNF281 MAL SOX10 LMF1 MANBAL PINK1 ITPK1 GNA12 NAP1L5 ADI1 DEFA4 ATG4C GAL3ST1 APLP1 ZNF276 KLHL4 SEMA7A ADCY5 KIF13B MEGF10 GALC DNAJC6 PDE8A DIXDC1 ZFTRAF1 MKRN3 TNNI1 SNX30 PLLP ZNF552 SAMD8 RAB33B CTTNBP2 SLC48A1 DHCR7 ZNF256 ADAMTS20 GRM7 RUNDC3A KIF1B GNAI1 PCDHB5 SVIP TBC1D17 LRRC8B OMG TSHB ERBB4 SLC39A3 SLC25A27 ZDHHC17 MFSD8 DUSP10 CASQ1 DEGS1 PCYT2 NRBP2 ATAT1 GJB1 PLOD1 APLN KCNQ3 AGPAT4 CIMAP1C PPP1R3E PTPRA TUBB4A HSF5 KIF21A GNAO1 KNDC1 USP54 CLDN11 STXBP6 ZNF792 GPHN TMEM278 NIPAL4 PPP1R16B CARHSP1 BCORL1 ENOPH1 RBBP9 CCDC54 TLL2 SLC6A9 FIGN NXT2 PHACTR3 PHC1 SRCIN1 PIK3C2B PAPSS1 KIAA1958 PLEKHG3 FMNL2 PDE1C RND2 SEMA6A FGF22 ITGB8 PIGY LGI3 TYRO3 SLC8A3 PHGDH JPH1 ZNF772 TSPYL4 EDIL3 TP53BP2 BPGM SORBS3 ZNF480 SC5D KDM4A PIP4K2A RTKN MAST4 FRMD8 PACS2 ARL10 SBF1 C21orf91 BNIP3L GDI1 HDAC5 FN3K ZEB2 CDC42EP2 APBB2 THRA PLEKHG1 VLDLR TMEM151A CLCN6 NACAD RASAL1 BACE1 GSTM3 TBC1D10B WBP2 SLC6A1 BCAR1 ABLIM2 IL1RAP TMEM210 DCTN1 CARNS1 RUFY3 PTP4A1 EVI5L PTBP2 ASPA SNAPIN ADIPOR2 NKX6-2 OR5M11 ST7L DOCK3 KCNK13 HECW2 PPP2R5B CDK19 ZNF793 MAPT SERINC1 CADM4 JPH4 TMEM62 ANO8 GDPD1 FGFR2 GPD1 DOCK9 QDPR FRMD5 ATP6V0E2 SLC22A17 ZDHHC9 SGK1 ZNF587B C10orf90 SH3GL3 TMEM74 INF2 BCAS1 TRAPPC2 DEFA5 RHOG SLC44A1 GNG8 CLMB TCP11L1 C2orf69 MOBP PRR5L DEFA6 ZNF562 STMN4 MID1IP1 CRTAC1 OLIG2 INPP5F LMTK1 SLC15A4 SEMA6D ADAMTSL1 NRN1L ZNF586 RCAN2 UNC5B IGSF8 TSC22D4 PROX1 ADO UBE2D1 SORT1 GAMT LRRC4B TTBK1 CDH20 ZNF418 FRMD4B DUSP26 SV2A TTYH1 FBXO2 LDLRAD3 GLOD4 WASF1 TDRD6 RAB39B STX6 TBC1D5 ZNF154 DAAM2 HOXD1 PLEKHF1 ST18 PRNP PCSK1N CLASP2 EPHB1 NBAS CACNA2D4 HEPACAM ZNF837 GNPTAB ASXL3 TARS3 NIPA1 RAB6B MAPK8IP1 CLGN RAB40C APBA1 EFHD1 CDC42BPA ZNF773 CADM2 RASGRP3 TMEM184C ZNF548 SCAMP5 ZNF561 SNRPN FBXO7 ZNF536 TXNDC16 UBL3 ARHGEF2 SP7 SLC4A2 SLAIN1 SEC11C WDR91 NDRG1 DEFA1B TF PDGFA LMBRD1 MAP6D1 TPPP FN3KRP KCNJ10 EPS15 MTMR10 ATP11A CA2 CLN8 PRICKLE2 BTBD16 FXR2 ANLN DOCK5 URM1 BPNT1 ERMP1 ZNF134 TMEM81 OLIG1 PHC2 TBC1D14 HS3ST1 ST3GAL3 PALS1 NCAM1 TMEM229A RAB33A NFE2L3 IL33 STARD3 WNT3

Column: 41380_2023_1959_MOESM26_ESM.xlsx-human_cell_id-OPC_Lander
Caption: Supplementary Table 12
Genes (429): STON1-GTF2A1L DERL3 GM2A SLC16A12 CPXM1 ARHGAP19 ZFP36L2 MAP3K1 VTN P2RX7 FAM180A SCEL PNLIP TCN2 CKLF SLITRK6 CKAP2L COL4A5 ENPP1 EFEMP1 MCM9 MSH6 EMP3 MYL12A ECI1 UHRF1 STK32A INMT KCNJ16 UGDH TMEM176A PPIC VCAM1 LUZP2 ABTB2 COL1A1 CENPF PDGFRA POMT1 DAB2 RHPN1 FKBP7 MUSK SOX10 RHOC SHMT1 SELENBP1 CDK4 GSTM1 LGALS3BP PLEKHO2 ALPL EMID1 AGBL2 RAB31 LOXL3 IRF1 SOCS3 TRIM45 C17orf58 SMC4 QPCT MMP2 TMEM220 CLGN CDO1 SALL3 COL3A1 SGK3 BIRC5 AMPD3 DCN MEOX1 GPX8 DPYD TNFRSF11B MELK CHAF1B PCDH15 SPRY1 GINS2 EDNRB CXCL12 MXRA8 EPN2 MAPK7 TBX18 SPP1 LGALS2 PPFIBP1 LIMS2 DLL1 FABP7 KCNH8 MAP3K8 GPC5 C1QTNF7 CAPRIN2 CDCA2 NUSAP1 S100A1 JAM2 FRK DNA2 CDK5RAP2 ITGB8 FZD9 SLC7A11 S100A4 PMEL CREB5 APOBEC3H APOD TROAP ITIH2 ADM SLC38A3 SFMBT2 SERPIND1 PPP1R14B KIF18A EVI5L TXLNA CD9 SOX8 SCRG1 LBP PLEKHA2 RCN3 PCDHGA5 TCIRG1 VIPR2 SERPINE2 CCNB1 NEIL3 PCOLCE SLC22A6 RNF43 NDC80 RASSF4 SLC2A12 C1QTNF6 FIGNL1 GALNT3 PGCKA1 S100A6 TACC3 PTGFR TGFA TRIL SLC22A8 GPX7 HELLS LAMA1 LAD1 BMP7 SEMA5B MC5R PLK1 NOTCH2 UBE2C MMD2 CERCAM HMGB2 CALCRL NHSL1 PLLP SH3BP4 CYP20A1 MAML2 TOP2A LAMC3 ABHD2 RFX4 ATP1A2 ANTXR2 RNF180 SH3TC2 MPZL2 SS18 FRMD7 JAM3 NEU4 SRPX2 TMEM176B SLC1A5 RASA3 TIMP4 EZH2 FAM111A TIMP3 FANCI LHFPL3 COL15A1 BGN PRTG CDCA3 VAMP5 LIMA1 MTMR10 BOLL ZFP36L1 PCYOX1L GPT2 GDPD2 CD1D KIF20B KANK1 SMPD2 E2F8 SERPING1 GATM TGFBR3 ALDH1A1 FOSB MCM7 CDC25C MEIS1 SHC4 TMEM100 C1QTNF2 PLEKHB1 MPZL1 NT5DC1 KCNJ10 RASL11A TRAF4 KIF22 CNN2 PDPN GNB4 IRAK4 PRKCQ FOXC1 CD40 NUF2 AURKA COBLL1 ITIH5 SUSD5 RAB34 CALD1 RNPEPL1 CP CACNG4 POSTN MC4R CYP1B1 ALX3 BTD SLC13A5 ARHGAP29 MATN4 PABPC5 HTRA3 PRRX1 RFTN2 IGF2 DDAH2 SMOC1 LRP4 CMBL PTGDS B3GNT5 GPR37L1 ROR2 S100A16 GPR17 RSU1 ZFP41 PCDHGC3 SPC25 FAM114A1 TNPO1 CDKN2C KIF23 SPSB4 FOS GPR82 TRAF1 ZCCHC24 ISLR RLBP1 CPA4 PLAT SERPINF1 CDC14A OLIG1 TNFRSF1A CENPI CCNB2 CYP2J2 EPAS1 CYP4V2 TMEM144 ICAM1 FBXO7 CA8 STON1 JUN MNS1 PARS2 COL4A2 MFSD2A KIF20A SLC6A13 TRPV4 RASSF8 CENPN TRAM2 VCAN EHD2 PBK CCDC18 TSPAN4 GPRC5A KLHL5 IFITM2 RAB13 CCND1 COL1A2 THBS1 OTOS SEMA3D PDGFRL ARHGAP31 HPS1 PTPRZ1 MAVS SULF2 WNT7A CSPG5 IL18 FZD6 PRELP HAPLN3 DBI PHLDB2 LMCD1 AKAP13 SERPINA3 ECT2 CLEC1A GAL3ST1 CDC20 IFITM3 CKS2 LPO CFTR LUM SLC25A29 BCAN GPLD1 CREB3L3 CTDSP1 CENPL TNR OLIG2 MMP11 LAMA2 ZIC4 GFRA1 TPX2 POLD1 WIPF1 PRC1 IFITM1 EBF1 COL4A1 ITGA9 ANGPTL1 VEGFC GPSM2 CKAP2 KIF2C FKBP9 DYNLT1 CENPE ADAMTSL3 MDFIC PLEKHG6 ANTXR1 AFAP1L2 CCL7 SULF1 SPRY4 PCCA ORAI1 ACKR5 C8orf44-SGK3 ZEB1 CDCA8 GAB1 RRM2 COL23A1 BMP6 CSPG4 OGN OSTF1 MCM3 LTBP1 FRMD8 EMP1 MED18 FRRS1 CHST11 NOTCH1 GARIN1A SNX22 TMEM45A CEP72 TMC6 GPR146 S100A13 CAV1 ATP6V0E1 PLSCR1 ADAM9 SREBF1 CCL2 NKIRAS2 CDK1 BCAS1 MYT1 ABCA6 GSN SLC6A20 NUPR1 GGT5

Column: 41380_2023_1959_MOESM26_ESM.xlsx-human_cell_id-RadialGlia_Id3_Lander
Caption: Supplementary Table 12
Genes (470): ADCYAP1R1 HACD1 KLF4 MID1IP1 METRNL MAGT1 NHERF1 IFT74 ZEB1 E2F5 RSPO3 BOLA3 TNS3 PLXNB1 PID1 APOE TIMP3 BPHL ATP1A2 ACADL SLC1A4 SERPINE2 FOSB STAT3 SPSB4 NPAS3 PLIN3 GM2A VAMP3 ACYP2 KLF6 KCNJ10 ITGA6 TAPBP KRCC1 ABHD4 FZD9 RAMP1 GPT2 DUSP1 DCLK1 TPPP3 CMTM5 TPBG PFN1 PLCE1 AXL MFGE8 TPP1 PRRX1 NFKBIA MLF1 STARD4 RRBP1 PCGF5 SNX5 ASRGL1 HSPA5 PTTG1 GALC PROM1 SLC25A25 TTYH1 SPRY1 EFEMP2 HEY1 SOX8 SFXN5 ERF CCND1 EMC2 HSPA2 BMPR1A TAGLN2 JUN GDPD2 CHSY1 PAQR4 LGALS1 CBFB AQP4 FBXO2 TOM1L1 PNP DNAJC24 IRS2 CFAP36 TMEM218 SALL3 CENPW MLC1 DDAH1 CD9 NRCAM EMP2 RGMA OLIG2 TRIM47 TLCD1 EMP1 SCRG1 SNX3 FAM120A MSMO1 GOLPH3 IER3 CCDC8 TRIB1 GAS1 IFT22 ATP1B2 SCD STXBP6 TJP1 RASL11A ZCCHC24 CLU IGFBP5 NDRG2 PURB ALDH1L1 GNG5 TSC22D4 BHLHE40 MLEC OLIG1 PLAT ZFP36L1 WWP1 SERPINH1 SLC15A2 BAK1 EEPD1 VIM REST CYBRD1 HSDL2 FBLN2 PDPN FADS1 SOX21 FAM181B SAT1 TRIP6 GLUD1 STOM ARHGEF40 INSIG1 NKD1 MVK DKK3 GPRC5B TSPAN33 CNP IER2 ACSBG1 IFITM1 ALDOA FGFR2 CSPG5 PC SOCS3 BTG2 GCSH MT1X MT3 PBXIP1 ITM2C CTSC WWTR1 DEGS1 IL6ST C11orf71 KLHDC8B AMOT DTD2 CTNNA1 NRARP SOCS2 AKR1B10 FJX1 FOS NOTCH1 SPRY2 BCL2 IFITM3 NTRK2 PACSIN2 PSAT1 GRM5 SLC1A3 MYO10 RAB31 RHOQ KBTBD11 DNAJC3 ADAMTS1 NAF1 PRR18 DAG1 TST CCDC80 CA2 PCDH10 METRN SLC1A2 FAM86B2 RORB HEPACAM TRPS1 S100A11 GLTP PHLDA3 ITGB8 MYO6 MSN FKBP9 ALDOC FGFBP3 CHPT1 EDNRB ECHDC1 JUNB EEF2KMT NLRX1 SUCLG2 LHFPL6 ITGAV ACOT1 PDE4B ID3 KLF9 CSRP1 FAM86B1 AARD SLC4A4 RGCC GFAP CTDSP1 CLXN LRIG1 RGS20 IL18 SLC6A11 CD63 NR2F6 SPARCL1 PTTG2 NINJ1 PHGDH AK3 SGCB CNTLN MMD2 ANXA5 ZIC5 PON2 NME5 CHCHD10 S100A1 GLUD2 PMM1 TTYH3 SASH1 MAML2 KLF10 RNFT1 CKB HMGCS1 NKAIN4 SPCS3 PTGFRN PYGB ECI1 ELOF1 PRDX1 CREB5 ETFA SLC12A4 PEX7 B9D1 RFX4 TNFRSF19 SMPDL3A REXO2 CAV2 PLA2G7 S100A16 ETV4 PTPRZ1 NOG CEBPB IL11RA CRIP1 CTSO FABP7 MCM3 RASA3 SLC38A3 TRAF3 PIERCE2 OAT UNG CST3 PACRG NIM1K EXT1 THRSP GSTM1 PTN S100A13 DONSON ID1 CXXC5 LFNG TSPAN7 EGR1 PLPP3 NUDT4 FLNA GRHPR EGFR FGFR3 MEST DDIT4L HADH SPARC NR3C1 CBS RCN1 NFE2L2 SOX2 NPHP1 SYT11 CLIC1 RBP1 TMEM107 KLF15 HSPA4L MGST1 UHRF1 ZNRF3 VCAM1 NR2C2AP ADGRV1 CIB1 KCNIP3 ARHGEF26 AXIN2 TRIL EIF4EBP1 CETN2 WLS GRB10 NCAN PARVA BCAN ACADM PDLIM5 SMO NOTCH2 FHL1 ORMDL2 NES ACOT2 ARL4A PHYHIPL ID4 PMF1 GPX8 NUDT4B JAM2 TMEM47 CPNE2 GMNN SPA17 TM7SF2 IDI1 GALK1 NAB2 CYSTM1 IGFBP2 PPIC PRDX4 MYL12A DHFR2 DBI TSPAN12 LRP4 MRAS DUSP6 MIF4GD PPP1R3C SRI LIG1 S100A6 CLN5 KLHL13 TRIM9 SOX9 NR4A1 MSI2 TRAM1 DENND2A HES5 DYNLT2B EPDR1 ITGB5 SLC39A1 F3 TNFAIP8 SEMA6A SPECC1 LDHA ADD3 KLF3 HOPX ENKUR PPARGC1A DHCR24 SLC14A2 IRS1 GLUL RAB13 IFNGR1 FAT1 CCND2 PAQR8 DHFR S1PR1 GABRB1 HSD17B7 ANXA6 GNG12 POLR3H ZFP36 YAP1 MT1A MNS1 GNAI2 LXN PEA15 MIA ZFP36L2 DNAJC15 QKI SLC27A1 EMC7 FOXJ1 ZDHHC21 LSS CHST2 IFITM2 TSPAN15 MCEE MORN2 PPP1R1A GINS2 RAD23A THBS3 RIIAD1 KCNE5 NACC2 CDK2 TNC PSPH RHOC IFTAP TANC1 AFAP1L2

Column: 41380_2023_1959_MOESM26_ESM.xlsx-human_cell_id-T_cell_Top500_TM
Caption: Supplementary Table 12
Genes (356): ELF1 VAMP1 BCL11B RPL17 CARD6 PIK3CD SLFN12L FAU CAMK4 EMP3 AKAP13 CD4 GRK6 LY75 ZNRF1 TBC1D10C EEF1A1 IRGM ARHGAP4 S1PR4 SLA GNAL ALKBH4 IL17A PPP1R3F TRAT1 INPP4B SH3KBP1 PRKCA PRR23C RPL7 LFNG FBXO33 RPL37A TSC22D3 BZW2 ABCG1 BOLL CD7 ABCB9 RPL37 LCP1 CCR9 C21orf91 CD6 ARID4A FRAT2 PMEL LAPTM5 CD274 ARHGEF18 LIMD2 DEFA4 UNC5CL CCR7 BRME1 SAMHD1 PDK1 RPS6 SNAI3 EEF2 CCND2 HSH2D MSGN1 ZC3H12D CACNA2D4 FRAT1 IL17RA UBAC2 SHISA5 PSMB8 RPL32 DPPA4 TAPBPL OR8K3 IL9R SELL VIPR1 SKAP1 GALNT10 TRIM21 IL6R IL5 IPCEF1 CD69 C16orf54 PODNL1 GIMAP1 OR2A42 ACTN1 TRIB2 AMPD1 PTPN22 DEFA5 DEFA6 TCF7 CDK2AP2 OR4C13 NEURL3 ACOT1 ST8SIA1 NMUR1 ASS1 NPM1 TUBA3D STK24 MLLT3 OAS1 S1PR1 TRIM34 ABLIM1 CXCR6 RPL3 DMRTA1 RPS28 PRKCQ MS4A6A CST7 BACH2 POU6F1 SLC6A19 AFP MEX3B FAM78A GPR15 PPM1H CCR4 EHD3 MAP3K1 CBLB SP110 IKZF1 TNFSF11 RNF167 CD96 RPL36 STAT5B MYH9 STK38 C3orf80 TPT1 WAS GIMAP6 CRLF3 NSMCE3 PDE4D CYBA PELI1 TASP1 GABRR2 CNBP DDB2 PRR23B B4GALNT1 CARD11 SAMD11 CD52 SELPLG THADA BCL2L11 BLTP1 IFT80 IKZF3 PLCG1 PPP3CC SPATA13 VN1R1 ARL6IP5 RPS8 SMC4 PIK3R5 OLIG3 CORO1A DNAJC15 GRAMD4 RPS11 GBP6 PRR22 PRR23A RPL28 BCL2 NPM3 IRF1 FRMD8 IL27RA IL18R1 TMSB4X ZC3HAV1 RPS3 GIMAP5 RNF125 SLC25A40 PPP2R5A MALT1 RRAS2 MPPE1 RGS14 CD226 TNFRSF25 HSPBAP1 RPS27 CTLA4 PDCD4 IL16 CNGA1 DUSP2 ARRB2 KDM4D HOXB1 GPR174 BTG1 APBB1IP TXK RGS10 EIF3E MAML2 TMC8 FAM107B GATA3 LY6G5B ORAI2 SLFN12 CRTAM RPS25 ARPC1B DPH5 NANOS2 STK10 FGD3 KLF3 CTSW C13orf46 TRPM1 XRN2 ITGB7 PACSIN1 CDKN1B DEF6 CD5 CXCR4 LY75-CD302 ZNF281 TUBB ST6GAL1 DEFA1B IL22 SLAMF1 TRIM5 RPS7 OR2A1 DENND2D P2RY10 MS4A6E LIME1 RGS1 DUSP5 ZDHHC18 GAB3 OR4B1 DONSON RASAL3 FMNL1 EIF1AY TSPAN32 SH3BP1 UBASH3A ICOS ACTR2 LDHA LCP2 RPL6 EEF1G B2M CFL1 ARID3B DUSP10 GRAMD1A OR2B2 DEFA3 ZBP1 IL21R PSTPIP1 STAT1 RPL13 SATB1 CHD3 TRIM6-TRIM34 GPR18 CCDC88C PNRC1 TGFBR2 SYCP3 CD84 OR4C46 LTA CLEC2D SOCS1 TBXA2R OR8U3 MAPK11 LEPROTL1 ZNRF3 DEFA1 GIMAP4 KCNN4 CHORDC1 CD8A LSP1 SIDT1 SLAIN1 PRSS12 ABCG2 NSG2 ACOT2 IL21 CDIPT PRRC2C TESPA1 SETX ALS2CL GIMAP7 FERMT3 PSD4 LINGO4 CXorf65 NT5E PIK3IP1 FOXO1 SCART1 RPS27A ZNF831 PDE7A IFNG PPP1R16B CEP97 ZDHHC24 PTPN18 SCML4 SH2D2A FYB1 EMB RASA3 GZMM NR4A3 RUNX3 TMEM225 RPS12 SPN ASCL3 CD247 XKRX RHOF FYN CYTIP GIMAP1-GIMAP5 ARHGEF3

Column: 41380_2023_1959_MOESM26_ESM.xlsx-human_cell_id-Type_B_Pancreatic_Cell_Top500_TM
Caption: Supplementary Table 12
Genes (361): GRIN1 XKR7 ERO1B TRPM5 BBS2 SLC7A2 PDYN SNTG1 TSPYL4 ZNF354B CUL9 ASCC3 CRHBP IL1R1 ZNF25 MSLN TMEM215 RAD9B VMA12 C5orf52 ALDH1L2 KCNH6 MLH3 UNC13B PCDHA1 OGFOD2 GMPR SLC33A1 MNX1 FAM187B KCNMA1 GCGR NBAS ENTPD3 TTC28 SEC16B RPH3AL RASGRF1 ZNF226 CA10 RUNDC3B PBX3 PRRC1 WHRN SLC7A14 FAM174B SFXN2 BEX2 EML6 RHBDL2 POMT2 CTTNBP2 GPR142 GGT7 GLP1R UBA5 ABCC8 LRP12 GRIP1 GPR158 CUX2 PANK3 AKAP11 FAM246C CPN1 TRABD ASPHD1 STEAP2 PCDHA2 RAB3B DICER1 PKDCC HDAC6 NEIL2 PPP1R3F TSPAN5 ATF6 KCNN3 PRUNE2 C17orf100 GOLM2 LRP11 SPINK7 CMPK2 VEGFA TMED8 ZFHX2 CDH7 GCK DENND4C PTPRT UBE2O PYCR1 HAPLN4 RESP18 COG1 METTL1 LHFPL4 ZNF736 KY TADA2B ZNF727 NF2 KIAA0232 IFT70A ALG1L2 RFX6 SCFD1 ANKRD60 EFHC2 FAM246B SNPH PPP1R37 ADCY9 RHCE FKBP1B LRFN4 TRPC1 INHA CHRNB2 ADAMTS17 VDR PGM3 MPP3 ZNF12 ZNF678 TSPYL2 MESP1 KCNJ11 CPEB3 BACE2 SLC22A23 SLC9A7 SPOCK2 PPM1L STXBP1 ANKRD33B BICD1 NPRL3 CRY2 REEP6 GJD2 CASR EXPH5 RAD51AP2 FBXL17 FNIP2 PIGG ZDHHC22 PLA2G6 PIKFYVE TMEM229B ARFGAP3 UBE3C RIMS3 PELI3 SLC43A2 SLC38A10 JPH3 VN1R5 SCGN TBC1D24 RAP1GAP2 KLHL32 PCLO TSHZ1 DACT2 SLITRK6 ASB1 PXT1 MRGPRE CCDC92 FGFBP3 MUC4 LHX1 PCNX1 BBX PLA2G2F CELF3 GALR3 CARS1 SEC23B PRRC2B SMUG1 SV2A TRPC4 DYNC2H1 SYNPR CACNA2D1 TAAR1 PDX1 ABCB10 B3GALNT1 ASNS ZNF324B PRKCA S100Z POMC PHACTR1 KCNH2 VSTM2L ZFP92 FBXL2 SYT14 KLHL7 NFXL1 CABP7 SEZ6L FAM151A PAXIP1 CROCC SNAP25 BEX1 PEX1 TEX54 SLC36A1 COG6 PHF21B ZNF804B LRRC24 RSPO4 LGALS12 SEC24D C2CD2L RFESD OTOA GCH1 PCDHGA9 HELQ ZC3H12C C2CD4C KIF1A HYOU1 OLFM4 PDE8A WFS1 TOX3 PKP4 SLCO1A2 TAOK2 INA CACNA1D ERN1 XK SLC2A5 COL6A6 CDHR1 INTS3 ENHO PRKAA1 KCNMB2 USP9X FAM246A SFT2D3 MBOAT2 GALR1 GLT8D1 SH3PXD2A KCNIP1 INS PRKACB MAGEH1 ATP2B2 AMIGO1 EPM2AIP1 ARFGEF2 SLC9A8 ZNF516 ABHD15 CARF SYT7 HEPACAM2 CCDC142 UFM1 GNG4 SLC24A2 RC3H2 TTC8 CDH8 GIPR RAB3GAP2 JAZF1 GRAMD1C USP35 VPS13C CDX4 CLXN ATP7A HCN4 AQP11 ROR2 USO1 KCNK16 PFKFB2 TM4SF4 CIMIP2A SLC7A8 GMPPB USP33 GOLGB1 RHD CIROZ CELSR3 TBC1D22B MAOB SLC38A4 PRSS53 NOL4 G6PC2 USP51 MLXIPL FAM184A NBEA GPR27 DMXL2 CABP1 ST8SIA1 CNTNAP2 SIX4 SLC4A7 AP3D1 BET1L ELMOD2 CERKL RIMBP2 TTR GAD1 ATP4A PLCXD3 ATG2B LYPLAL1 NIPAL3 SDK2 CIB3 KSR2 KCNG3 ADRA2A ZNF597 NELL1 VMAC QPCTL LRFN3 ZNF324 VWA5B2 PCSK1N HMGN3 ATG13 MEIS3 WDR7 GALNT14 PCDHA4 SCLY HCN3 ZDBF2 KCNU1 NIPAL1 PRKCE ALG1 RAB39B ZNF845 PARP6

Column: 41380_2023_1959_MOESM26_ESM.xlsx-human_disease_sig-ASD
Caption: Supplementary Table 12
Genes (192): SATB1 STXBP1 ADSL HRAS RERE CACNA2D3 TM9SF4 PRR12 WAC SPAST HDLBP CHD3 SHANK3 DEAF1 MBD5 ARX KMT2C DHCR7 ADNP AP2S1 TBCK TSC2 KMT2E PAX5 LDB1 TCF4 GNAI1 ELAVL3 FOXG1 SLC6A1 DIP2A KDM5B FOXP2 AHDC1 NBEA NLGN3 TANC2 CHAMP1 HECTD4 PPP5C VPS13B EP300 GIGYF1 PHF3 MYT1L SHANK2 NLGN2 NUP155 KMT5B NCOA1 CTNNB1 ARID1B EIF3G SCN8A DLG4 ANKRD11 PHIP NSD1 KCNQ3 DSCAM PPP1R9B BCL11A CACNA1E CELF4 PSMD12 RELN NRXN1 TLK2 CNOT3 POGZ SCN1A MEIS2 SON AFF2 UBR1 PHF21A TSHZ3 TBL1XR1 PCDH19 DDX3X NIPBL DPYSL2 TRIO ASXL3 MECP2 CTCF RAI1 NRXN3 ZNF462 FOXP1 KANSL1 TAOK1 AUTS2 KCNB1 SRCAP CDKL5 BRSK2 KDM3B KATNAL2 FMR1 SYNGAP1 ZNF292 CHD7 TSC1 MED13L NR3C2 GABRB2 SETD5 ANK2 SIN3A GIGYF2 ATRX HNRNPU GRIN2B PHF2 MED13 PPP2R5D TCF20 SETBP1 ZBTB20 IQSEC2 NR4A2 MBOAT7 PTK7 CORO1A NCKAP1 LZTR1 TEK NRXN2 TBR1 CHD8 KIAA0232 RIMS1 PTEN NEXMIF POMGNT1 LRRC4C CREBBP HIVEP2 EBF3 TRIP12 RFX3 BCKDK MAGEL2 DMPK CASK MKX KDM6B TRIM23 HNRNPH2 NACC1 RORB ANK3 TRAF7 IRF2BPL GABRB3 UBE3A WDFY3 PACS1 VEZF1 CHD2 UPF3B DNMT3A EHMT1 CIC BAZ2B ARHGEF9 BRAF GRIA2 SLC9A6 ASH1L CUL3 SRPRA KMT2A PTCHD1 SMARCC2 GFAP SOX5 DYRK1A TCF7L2 NAA15 PTPN11 SCN2A SKI MAP1A SETD2 NF1 DYNC1H1 ALDH5A1 ZMYND8 CACNA1C PHF12

Column: 41380_2023_1959_MOESM26_ESM.xlsx-human_disease_sig-Schizophrenia
Caption: Supplementary Table 12
Genes (78): WIZ ATG5 AKT1 MAP2K1 HUWE1 SMAD2 KCNJ4 HTT TPR EP300 MAPK8 CUL1 ATG12 MAPK3 DCUN1D1 PHC2 RBBP5 DTX1 RB1 SMARCC2 CSNK2A1 PSMD2 HTR2A PRKCD SYN2 ITSN1 CBX8 ARID2 CBX5 HSPA8 AP2A2 GIT1 SPAG9 SAFB2 YWHAZ THRAP3 SHANK1 ACTN1 DNMT1 PTK2B NIPBL RPL5 BAIAP2 CAMK2A MYC YWHAQ MAP1A CNKSR2 SYN1 NUP153 LRIF1 DLG4 SIRT1 EPB41 ZMYND11 DNAJC6 UBC SREK1 EFTUD2 DLGAP1 MAPK14 CTBP1 DLG2 COPS2 BMI1 SORBS2 CAND1 SAFB NCOA3 CTNNB1 NCKIPSD MDM2 GRIN2A PSPC1 XPO7 CUL3 DUSP3 KCNMA1

Column: 41380_2023_1959_MOESM26_ESM.xlsx-human_disease_sig-Epilepsy
Caption: Supplementary Table 12
Genes (154): ZMYND8 ALG13 PRICKLE2 CHRFAM7A HCN1 C1QTNF6 CELSR1 CSNK1E ARFGEF2 LGI1 RBFOX3 EFHC1 KCNT1 BRAF CLCN2 MYO5A COL6A3 SZT2 WWOX SCN3A TAAR2 HADHB SCARB2 CHRNB2 KCNQ3 ATP1A2 CNTN2 CHRNA7 IQSEC2 CHD2 NHLRC1 GNAO1 CACNB4 VPS37A GRIN2A HCN2 RAB5C KCNH5 CASR B3GNT4 SLC9A6 CACNA2D2 SCN8A CSTB PIGO TTN NGLY1 GRN SCN5A DCX GOSR2 CLN6 RGS14 ARX FETUB NIPA2 TNK2 SGCE WDR45 SCN1B FLNA POLG CLCN4 GRIN2B SLC25A22 GABRD HEMK2 PCDH19 PRICKLE1 STX1B KCND2 TCF4 STXBP1 THAP1 WDR62 EEF1A2 SCN2A CHRNA4 SCN9A NEDD4L RASIP1 WNK1 SLC25A12 MYO3A GABRG2 RYR2 EMILIN3 MRS2 DNAJC6 SYNGAP1 AP3S2 UBE3A ST3GAL5 AMT ACMSD DNM1 SLC2A1 SLC35A3 MANBA SLC6A8 GABRB3 BCKDK MMP27 CBL EPM2A CASK DEPDC5 TK2 NBEA SCN1A CDKL5 ATP6V0C SYN1 TRIM8 RALGAPB PNPO KCNQ2 IFT172 TBC1D24 PSEN1 IER3IP1 CNTNAP2 KCTD7 SEZ6 CACNA1A CACNA1H SLC35A2 MEF2C MECP2 MINDY2 KCNV2 CPA6 ADGRG1 SERPINI1 DYRK1A HIPK3 KCNJ10 PIGA IL27RA CLN8 FARP2 GABRA1 PRRT2 NOL11 PTEN SPG7 CHRNA2 ST3GAL3 NECAP1 ASAH1 ALDH7A1 MTMR11 ARHGEF9 RBFOX1
